Paper: PMC7445275
Gene lists read by software from the paper's tables and supplementary files (Rummagene). Names were converted to human gene symbols, whatever the organism studied; row order is not kept.

Column: 41598_2020_Article_71062.nxml--Gene_symbol
Caption: In order to gain further insight into the potential FAM8**3**  Examples of differentially expressed genes after FAM83H-AS1 knockdown in MCF7 cellsCLDN1TP63H3F3CFGF18DDX60IFI6DRAM1GPER1PARP9GSTM3
Genes (10): CLDN1, DDX60, DRAM1, FGF18, GPER1, GSTM3, H3-5, IFI6, PARP9, TP63
